Paper: PMC9627489
Gene lists read by software from the paper's tables and supplementary files (Rummagene). Names were converted to human gene symbols, whatever the organism studied; row order is not kept.

Column: fphar-13-1007279.nxml--Symbol
Caption: that the active components of CM have good binding capacity toward melanoma target proteins (**Table 3**)  The results of molecular dockingMAPK14FOSAKT1TNFHSP90AA1TP53ESR1HIF1AMAPK1RELAMYC
Genes (36): ACHE, ADRB2, AR, BAX, BCL2, CA2, CASP3, CASP8, CASP9, CCNA2, CDK2, CHEK1, DPP4, ESR1, ESR2, F7, GSK3B, HSP90AA1, KCNH2, KDR, LTA4H, MAP2, MAPK14, NCOA1, NCOA2, NOS2, OPRM1, PGR, PPARG, PRKCA, PRSS1, PTGS1, PTGS2, RXRA, SCN5A, SLC6A4

Column: fphar-13-1007279.nxml--Symbol_1
Caption: that the active components of CM have good binding capacity toward melanoma target proteins (**Table 3**)  The results of molecular dockingMAPK14FOSAKT1TNFHSP90AA1TP53ESR1HIF1AMAPK1RELAMYC
Genes (36): ACACA, AKR1B1, AKT1, BCL2L1, CCND1, CDK1, CDKN1A, EGF, EGFR, EIF6, ELK1, ERBB2, FOS, HIF1A, HMOX1, HSPA5, IL10RA, IL6R, MAPK1, MMP1, MMP2, MMP3, MMP9, NFKBIA, ODC1, PLAU, RAF1, RB1, RELA, RUNX1T1, SOD1, STAT1, TNF, TOP1, TP53, VEGFA

Column: fphar-13-1007279.nxml--Symbol_2
Caption: that the active components of CM have good binding capacity toward melanoma target proteins (**Table 3**)  The results of molecular dockingMAPK14FOSAKT1TNFHSP90AA1TP53ESR1HIF1AMAPK1RELAMYC
Genes (36): ABCG2, ALOX5, BIRC5, CAV1, CCL2, CCNB1, COL1A1, CXCL8, CYP1A1, CYP1A2, CYP1B1, CYP3A4, F3, GJA1, GSTP1, HAS2, HSPB1, ICAM1, IFNG, IL1A, IL1B, IL2RA, MPO, MYC, NCF1, NFE2L2, NOS3, NR1I2, PLAT, PRKCB, PTGER3, SELE, SERPINE1, THBD, TOP2A, VCAM1

Column: fphar-13-1007279.nxml--Symbol_3
Caption: that the active components of CM have good binding capacity toward melanoma target proteins (**Table 3**)  The results of molecular dockingMAPK14FOSAKT1TNFHSP90AA1TP53ESR1HIF1AMAPK1RELAMYC
Genes (34): ACP3, AHR, AKR1C3, CD40LG, CHEK2, CHUK, CLDN4, CTSD, CXCL10, CXCL11, CXCL2, E2F1, E2F2, ERBB3, GSTM1, HK2, HSF1, IGF2, IGFBP3, IKBKB, IRF1, MAPK8, NQO1, NR3C1, NR3C2, PARP1, PPARA, PPARD, PPP3CA, RASA1, RASSF1, RUNX2, SLC2A4, SPP1

Column: fphar-13-1007279.nxml--Receptor
Caption: that the active components of CM have good binding capacity toward melanoma target proteins (**Table 3**)  The results of molecular dockingMAPK14FOSAKT1TNFHSP90AA1TP53ESR1HIF1AMAPK1RELAMYC
Genes (11): AKT1, ESR1, FOS, HIF1A, HSP90AA1, MAPK1, MAPK14, MYC, RELA, TNF, TP53
